Paper: PMC8933655
Gene lists read by software from the paper's tables and supplementary files (Rummagene). Names were converted to human gene symbols, whatever the organism studied; row order is not kept.

Column: OMCL2022-2623599.nxml--Gene
Caption: GAPDHSNHG1UBL7-AS1ABL1CCNA2CDK6CDKN2DGADD45AWEE1
Genes (7): ABL1, CCNA2, CDK6, CDKN2D, GADD45A, GAPDH, WEE1
